Paper: PMC11065989
Source: Rummagene, which extracts columns of genes from supplementary tables. Genes are given as human symbols even where the study used another organism, and not in the table's order.

Column: 44318_2024_79_MOESM5_ESM.xls-Dataset_EV4-1-Unnamed_6
Genes (164): ACE ADAM10 ALCAM ALK ANPEP ATP1B3 BSG BST1 BST2 CCR4 CCR7 CD101 CD109 CD14 CD151 CD163 CD164 CD180 CD19 CD2 CD200 CD22 CD226 CD24 CD244 CD27 CD274 CD276 CD28 CD302 CD320 CD33 CD34 CD36 CD37 CD38 CD4 CD40 CD44 CD47 CD48 CD5 CD53 CD6 CD63 CD69 CD72 CD74 CD80 CD82 CD84 CD86 CD93 CD96 CDCP1 CDH1 CDH2 CDH5 CR2 CSF1R CSF2RA CTLA4 CXCR5 DPP4 ENPEP ENPP3 ENTPD1 ERBB2 F11R F3 FAS FCER2 FCGR1A FGFR1 FGFR2 FGFR3 FZD9 GGT1 GP5 GP9 ICAM1 ICAM2 ICOSLG IGF1R IGF2R IGSF8 IL12RB1 IL17RA IL18R1 IL1R2 IL2RG IL3RA IL4R IL6R IL6ST IL7R INSR ITGA1 ITGA5 ITGA6 ITGAE ITGAV ITGB1 ITGB2 ITGB3 ITGB4 JAG1 JAM2 KDR KIT L1CAM LAG3 LAIR1 LAMP1 LAMP2 LIFR LRP1 LY9 MCAM MELTF MME MRC1 MRC2 MSR1 MUC1 NCAM1 NECTIN1 NECTIN2 NECTIN3 NRP1 NT5E PDCD1 PDCD1LG2 PECAM1 PLAUR PLXNC1 PRNP PROM1 PTGFRN PTPRC PTPRJ RHAG SELL SEMA4D SEMA7A SIGLEC1 SLAMF1 SLC44A1 TFRC THBD THY1 TLR1 TLR2 TLR4 TLR6 TLR8 TNFRSF10B TNFRSF4 TNFRSF8 TNFRSF9 TNFSF11 TNFSF8 TSPAN7 VCAM1
